Paper: PMC12234692
Source: Rummagene, which extracts columns of genes from supplementary tables. Genes are given as human symbols even where the study used another organism, and not in the table's order.

Column: 41420_2025_2598_MOESM7_ESM.docx-1-Proteome_Huaier_control_1
Genes (25): ACAT2, ACSS2, AFMID, ALDOC, AOX1, ASL, CYP1A1, CYP1B1, FADS2, FDPS, GCDH, GPI, GPX4, HK2, HMOX1, LSS, MAP1LC3A, NCOA4, OGDHL, P4HA1, PGK1, PGK2, PKLR, SDHD, SLC7A11

Column: 41420_2025_2598_MOESM7_ESM.docx-2-Proteome_Huaier_control_1
Genes (46): ACAT2, ACSS2, ADA, ADSS1, AFMID, ALDH1A3, ALG10, AMY1B, AOX1, ASL, B3GNT2, BST1, CA9, CDA, CEPT1, CERS2, CYP1A1, DCK, FADS1, GCDH, GPX4, GUCY2C, HK2, HMGCR, INPP4A, MSMO1, MTHFD2L, MVD, NANP, NDUFB1, OGDHL, PANK3, PCYT2, PEDS1, PIK3C3, PIKFYVE, PKLR, PLCH1, PLPP3, PTGS2, RDH10, SDHD, SIRT5, SMPD2, UGCG, VKORC1L1

Column: 41420_2025_2598_MOESM7_ESM.docx-6-Proteome_Huaier_control
Genes (8): ACSL4, FTH1, GCLC, GPX4, HMOX1, NCOA4, SLC7A11, TFRC

Column: 41420_2025_2598_MOESM7_ESM.docx-8-Antiboby
Genes (7): FTH1, GPX4, LAMP1, MAP1LC3A, MAP1LC3B, NCOA4, SLC7A11
